Source: Rummagene, which extracts columns of genes from supplementary tables. Genes are given as human symbols even where the study used another organism, and not in the table's order.

Genes (5): CHRNB2, CXCL2, CXCL8, HCRTR1, ZBED2
Column: Table_1.doc-0-Gene_Symbol
Caption: DEGs in the PrimerBank database (https://pga.mgh.harvard.edu/primerbank/), and the detailed primer information is shown in **Table S1**  Click here for additional data file

Genes (15): BGLAP, CXCL5, DLX2, EBF1, FOXC1, H1-6, H2BC11, H3C10, H3C14, IL10, LEPR, MEIS1, NASP, PBX1, PPBP
Column: Table_2.doc-0-Symbol
Caption: . The results of MCODE analysis of DEGs of the sub-networks are summarized in **Table S2**  Click here for additional data file

Genes (24): CCDC51, CENPQ, CMC1, CMC2, COA6, COX6B1, EEF1E1, LSM2, LSM3, LSM5, MCUR1, MRPL33, NOL7, OSTC, SCOC, SNRPG, SS18L2, TMEM128, TMEM14A, TMEM14B, TMEM14C, TOMM5, UQCRQ, YRDC
Column: Table_5.doc-0-Symbol
Caption: Click here for additional data file

Genes (16): CCR2, CCR5, CISH, CSF2, CX3CR1, CXCR1, CXCR2, EDN1, FASLG, HBEGF, HSPA1A, HSPA1B, IFNGR1, IRF4, PIK3R1, RANBP2
Column: Table_4.doc-0-Symbol
Caption: Click here for additional data file

Genes (17): ADRA2B, ANGPTL7, C5orf58, CHRNB2, GPR75, HCRTR1, KCNJ9, MAB21L2, NABP1, PGCKA1, POU5F2, RARG, SLC25A34, STUM, TEX38, WNT4, ZBED2
Column: Table_3.doc-0-Symbol
Caption: Click here for additional data file

Genes (12): CCL20, CXCL2, CXCL8, DUSP1, EGF, IL1A, IL1B, JUN, NFKBIZ, PTGS2, TNF, TNFAIP3
Column: Table_6.doc-0-Symbol
Caption: Click here for additional data file

Paper: PMC9634958
